Paper: PMC9601431
Source: Rummagene, which extracts columns of genes from supplementary tables. Genes are given as human symbols even where the study used another organism, and not in the table's order.

Column: entropy-24-01398.pdf-12-Dataset
Genes (5): CENPX DIO2 DIO3 MAB21L3 UBA7
